Source: Rummagene, which extracts columns of genes from supplementary tables. Genes are given as human symbols even where the study used another organism, and not in the table's order.

Genes (477): AATF, ABCD3, ABCF2, ACTB, ACTL6A, ADNP, AHCTF1, AKAP17A, ALYREF, AP2A1, AP2B1, AP2M1, ARID1A, ARID2, ASPH, ATAD3A, ATAD3B, BAG2, BAZ1A, BAZ1B, BCAS2, BCLAF1, BOP1, BRD7, BRIX1, BUD13, CAPRIN1, CAVIN1, CAVIN3, CBX4, CBX8, CCDC137, CCDC86, CDC5L, CDC73, CDCA7L, CEBPZ, CENPV, CGGBP1, CHCHD3, CHD3, CHD4, CHD7, CHTOP, CIRBP, CKAP4, COIL, COL5A1, CPSF1, CPSF2, CPSF3, CPSF4, CTCF, DDX1, DDX10, DDX17, DDX18, DDX20, DDX21, DDX23, DDX24, DDX27, DDX31, DDX41, DDX47, DDX5, DDX50, DDX52, DDX54, DDX55, DDX56, DEK, DHX15, DHX36, DHX37, DHX9, DIDO1, DIMT1, DKC1, DMAP1, DNAJC9, DNTTIP1, EBNA1BP2, EFTUD2, EIF2S1, EIF2S2, EIF4A3, EIF5B, EIF6, EMD, EMSY, EP400, ERH, EWSR1, EXOSC10, FAM120A, FARP1, FARSA, FBL, FEN1, FIP1L1, FMR1, FTSJ3, FUS, FXR1, G3BP1, G3BP2, GAR1, GATAD2A, GATAD2B, GEMIN4, GLYR1, GNL2, GNL3, GPATCH4, GTF2I, GTF3C1, GTF3C2, GTF3C3, GTF3C4, GTF3C5, GTPBP4, H1-0, H1-1, H1-10, H1-2, H1-3, H1-4, H1-5, H4C1, HADHA, HADHB, HDAC1, HDAC2, HELLS, HLTF, HMG20A, HNRNPA0, HNRNPA2B1, HNRNPA3, HNRNPC, HNRNPD, HNRNPF, HNRNPH1, HNRNPL, HNRNPM, HNRNPR, HNRNPU, HNRNPUL2, HP1BP3, HS2ST1, HSPA5, HSPA8, HSPB1, HSPD1, IFI16, IK, ILF2, ILF3, IMMT, IMP3, INTS6, IQGAP1, KHDRBS1, KIF22, KIF2A, KIF4A, KNOP1, KRI1, KRR1, KRT18, KTN1, LAS1L, LBR, LLPH, LMNA, LMNB1, LRRC59, LSM14A, LYAR, MAGT1, MAP1B, MAP7, MATR3, MAZ, MBD2, MCM7, MED1, MED14, MEPCE, MIDEAS, MKI67, MORF4L1, MPHOSPH10, MPHOSPH8, MTA1, MTA2, MTDH, MTPAP, MTREX, MYBBP1A, MYH10, MYH9, MYL6, NAT10, NHP2, NIFK, NOC3L, NOL10, NOL6, NOL7, NOL9, NOLC1, NOM1, NOP16, NOP2, NOP53, NOP56, NOP58, NPM1, NSA2, NSD2, NSD3, NUCLEOLIN, NUMA1, NUP153, NUSAP1, NXF1, PABPC1, PABPC4, PABPN1, PARP1, PBRM1, PCF11, PDCD11, PDLIM7, PDS5B, PELP1, PES1, PGAM5, PHF10, PHF14, PHF3, PHF6, PLCD3, PLEC, PLRG1, PNN, PNO1, POGZ, POLDIP3, POLR1A, POLR1B, POLR1C, POLR1E, POLR1G, POLR2A, POLR2E, POLR2H, POLRMT, POP1, POP4, PPAN, PPHLN1, PPP1CB, PPP1R10, PRKDC, PRP4K, PRPF19, PRPF3, PRPF6, PRPF8, PRRC2A, PRRC2C, PSIP1, PUM3, PURA, PWP2, RACGAP1, RAE1, RAN, RBBP4, RBBP6, RBBP7, RBM14, RBM15, RBM15B, RBM27, RBM39, RBMX, REXO4, RFC1, RFC2, RFC3, RFC4, RFC5, RIF1, RING1, RNPC3, RPF2, RPL10, RPL10A, RPL11, RPL12, RPL13, RPL13A, RPL14, RPL15, RPL17, RPL18, RPL18A, RPL19, RPL21, RPL23, RPL23A, RPL24, RPL26, RPL26L1, RPL27, RPL27A, RPL28, RPL29, RPL3, RPL31, RPL32, RPL35, RPL4, RPL5, RPL6, RPL7, RPL7A, RPL7L1, RPL8, RPL9, RPN1, RPS10, RPS11, RPS13, RPS14, RPS15, RPS15A, RPS16, RPS17, RPS18, RPS19, RPS2, RPS20, RPS23, RPS24, RPS3, RPS3A, RPS4X, RPS5, RPS6, RPS7, RPS8, RPS9, RRBP1, RRP1, RRP12, RRP15, RRP1B, RRP7A, RRS1, RSL1D1, RTCB, RTRAF, RUVBL1, RUVBL2, SAMD1, SART1, SCAF1, SCAF11, SCD, SDAD1, SENP1, SENP3, SERBP1, SF3B1, SF3B2, SF3B3, SFPQ, SLC25A3, SLC25A5, SLC2A1, SLTM, SMARCA1, SMARCA2, SMARCA4, SMARCA5, SMARCB1, SMARCC1, SMARCC2, SMARCD1, SMARCD2, SMARCE1, SMC1A, SMC2, SMC3, SMN1, SNRNP200, SNRNP40, SNRPD3, SNW1, SON, SP140L, SPATS2L, SPOUT1, SRP14, SURF6, SYNCRIP, TAF15, TAF4, TAF5, TAF6, TAF9, TANK, TASOR, TBL2, TBL3, TCERG1, TCOF1, TDRD3, TECR, TERF2, TEX10, TFAM, THAP11, THOC1, THOC2, THOC3, THOC5, THOC6, THOC7, THRAP3, TMPO, TOP2A, TOP2B, TPX2, TRIP12, TSLIG3A, TSR1, TUBA1B, UBAP2L, UBTF, UPF3B, USP39, UTP11, UTP14A, UTP18, VEZF1, VIM, VIRMA, WDR18, WDR3, WDR33, WDR36, WDR46, WDR5, WDR76, WDR82, WIZ, WTAP, XPC, XRN2, YBX1, YY1, ZC3H11A, ZC3H13, ZC3H14, ZC3H4, ZFC3H1, ZFP91, ZNF148, ZNF384, ZNF638, ZNF768
Column: SC-016-D5SC00596E-s001.xlsx-Lr_GA_20_vs_Lr_GCGC-Gene_label

Paper: PMC11955919
